Paper: PMC10804933 (part 19 of 19)
Source: Rummagene, which extracts columns of genes from supplementary tables. Genes are given as human symbols even where the study used another organism, and not in the table's order.

Column: mmc1.xlsx-Table_S7-Unnamed_89
Genes (1100): A1BG, ABCB4, ABHD14A, ABLIM1, ACAP3, ACER2, ACOT4, ACOT6, ACSBG2, ACSL1, ADAM22, ADAMTS13, ADAMTS5, ADAMTS7, ADAMTS8, ADARB1, ADCY8, ADCY9, ADCYAP1, ADH6, ADPRHL1, ADRA2C, AFF1, AFF3, AGAP1, AGPAT2, AIG1, AIP, AKAIN1, AKR1C1, ALDH1A3, ALKAL1, AMBP, AMER3, ANGPTL7, ANK3, ANKRD18A, ANKRD18B, ANKRD28, ANKRD39, ANKRD65, ANO7, ANTXR2, ANXA3, AP2A2, APBA2, APLP2, APOBEC4, APOL4, ARHGAP28, ARHGAP40, ARHGAP45, ARHGAP9, ARHGEF4, ARID3A, ARK2C, ARPP21, ARRB1, ARSD, ARSF, ARSG, ASB15, ASB16, ASIC2, ASNS, ASPDH, ASPH, ASPHD1, ASS1, ATAD3C, ATF3, ATOH8, ATP1A3, ATP2B1, ATP2B3, ATP4A, ATP7B, ATXN7L1, BAIAP2, BANK1, BARHL1, BARHL2, BBLN, BCAR1, BCAR3, BCAS1, BCL2L13, BCL3, BEST4, BHLHE22, BHLHE41, BICD1, BID, BLK, BMERB1, BMP2, BMP3, BMP5, BMPER, BRINP1, BRMS1, BSND, BTBD18, BTBD3, BTC, C10orf90, C11orf96, C14orf39, C17orf113, C1QTNF7, C1orf105, C20orf204, C22orf42, C4orf51, C7orf33, C8orf88, C9orf72, CA10, CA11, CACNA1B, CACNA1H, CACNA2D1, CADM2, CADPS2, CALCB, CALM1, CAMK4, CARD10, CARMIL1, CARMIL3, CATSPERG, CAVIN4, CBLN1, CBLN2, CCBE1, CCDC158, CCDC175, CCDC196, CCDC60, CCM2L, CCNJL, CCSER2, CD151, CD47, CDC42BPG, CDH12, CDH15, CDH18, CDH20, CDH22, CDH24, CDH7, CDHR1, CDHR3, CDIPT, CDK15, CDK6, CDK8, CDON, CECR2, CELF2, CELSR3, CENPT, CEP112, CEP85L, CEPT1, CERKL, CFAP298, CFAP299, CFP, CGN, CHADL, CHCHD5, CHD7, CHST6, CHST8, CHST9, CIDEB, CLEC18A, CLEC18B, CLIC2, CLP1, CLSTN2, CLVS1, CLVS2, CLYBL, CMC4, CNKSR2, CNR1, CNTD1, CNTN1, CNTN2, CNTN4, CNTN5, COL13A1, COL23A1, COL25A1, COL4A3, COL4A4, COL6A1, COL9A3, CORO1A, CORO2B, COX6B2, COX8A, CPEB3, CPLX1, CPLX2, CPLX3, CPNE4, CPNE9, CPT2, CRACR2B, CREB3L4, CRHR1, CRTAC1, CSMD3, CTNNAL1, CUBN, CUX1, CXCL12, CXCL13, CXXC1, CYGB, CYLC2, CYP11A1, CYYR1, DACH1, DCDC1, DCUN1D2, DDX53, DGKD, DGKI, DIO3, DIP2B, DISP2, DISP3, DKKL1, DLG5, DLGAP1, DLGAP2, DNAH14, DNAJC24, DNAJC6, DNM1, DNM3, DOCK10, DOCK11, DOCK9, DOK6, DOP1B, DPF3, DPP6, DRAM2, DRD4, DSCAML1, DSTYK, DUOX1, DUSP4, DUSP5, DZIP3, EBF2, ECHDC2, EFCAB3, EFEMP1, EFNA5, EIF2B5, EIF4E1B, ELAVL2, ELP4, EN1, EN2, ENOX2, ENTREP2, EPB41L3, EPB41L4A, EPB41L4B, EPHA1, EPHA3, EPHA6, EPHX4, EPOP, EPS8, EPS8L2, ERAS, ERBB4, ERC1, EREG, ERICH1, ERN1, ESRRG, ETV2, ETV4, ETV5, EXPH5, EYA2, EYS, F12, FAM110C, FAM13C, FAM163A, FAM178B, FANCC, FAP, FAT2, FBLN1, FBLN2, FBRSL1, FBXL4, FBXL7, FBXL8, FBXO2, FBXO25, FBXO31, FBXO6, FCRLB, FDXR, FEN1, FGF13, FGF5, FGF9, FHL5, FIBCD1, FKBP7, FLG, FLG2, FLRT3, FNBP1, FOXO3B, FRAT1, FREM3, FRMPD3, FRMPD4, FSHR, FSTL4, FUT6, GAB1, GABRA2, GALNT12, GALNT14, GALNT15, GALNT7, GALNT9, GAP43, GCNT1, GCNT2, GDPD5, GEMIN7, GFPT2, GHRHR, GLIPR2, GLIS1, GLRA2, GNA12, GNA14, GNAI1, GNB3, GNB5, GNG4, GNG5, GOLGA6L7, GOLGA8A, GOLGA8B, GPC5, GPC6, GPR176, GPR18, GPR37, GPR68, GPR83, GPR87, GPRIN3, GRB7, GREB1, GREM2, GRHL1, GRIA4, GRIK2, GRIN2A, GRIN2B, GRIN2C, GRIP1, GRM1, GRM4, GRM8, GRXCR1, GRXCR2, GSE1, GSTM3, GYG2, GYPE, H2AC25, H2BC15, H2BC21, H2BC26, H2BC3, H2BC5, H2BC9, H4C13, H4C2, H4C4, HAS3, HCN1, HECW1, HECW2, HEXIM2, HID1, HINT2, HIPK4, HIVEP2, HIVEP3, HLF, HMCN2, HOMER1, HPN, HRNR, HS3ST4, HS3ST5, HTR2C, HTR4, IBA57, IFFO1, IFIT3, IFITM10, IGF2BP2, IGFBP6, IGFBPL1, IGLON5, IL17RA, IL17RC, IL1RAPL1, IL22, IMMP1L, IMPDH1, INO80C, INSM1, INSM2, INSRR, INSYN2A, INTS5, IP6K3, IQCJ, IQSEC2, IQSEC3, IRF7, IRX6, ISLR2, ITGBL1, IZUMO3, KANK4, KAZN, KCNA1, KCNC1, KCNC2, KCNC3, KCND2, KCND3, KCNH1, KCNH2, KCNH6, KCNH7, KCNIP3, KCNJ3, KCNJ6, KCNK1, KCNK12, KCNK9, KCNMB4, KCNS3, KCP, KCTD1, KCTD14, KCTD8, KDM4B, KDM4C, KHDRBS3, KIAA0513, KIAA1614, KIF12, KIF5A, KIF5C, KIRREL3, KLF7, KLHL14, KLHL29, KLHL8, KLK4, KMT5C, KRT222, KTI12, L1CAM, LANCL2, LAS1L, LCORL, LDB1, LDB3, LDHAL6A, LDLRAP1, LEAP2, LGR4, LINGO1, LMAN1, LMNTD2, LPIN1, LRCH2, LRP2, LRRC1, LRRC2, LRRC53, LRRN1, LRRTM3, LRTM2, LURAP1L, LYPD5, MAB21L1, MADD, MAGEC3, MAML2, MAML3, MAN1C1, MAP2K6, MAP3K11, MAP3K13, MAP3K9, MAP7, MAPK8, MAPK9, MARS2, MATCAP1, MB21D2, MC1R, MCF2L, MCHR2, MCTP1, MED18, MED20, MEIS1, MEIS3, METTL27, MFAP2, MFSD6, MGST2, MICAL2, MICALL2, MID1, MLLT3, MLPH, MMACHC, MOBP, MORC1, MPP3, MPP7, MRAP, MRAP2, MREG, MRLN, MROH8, MRPL10, MSR1, MSRA, MSRB1, MT1F, MTMR7, MTSS1, MUC19, MUC6, MVK, MXD4, MYB, MYBPHL, MYL11, MYO18B, MYRIP, MYT1, MYT1L, NAA11, NAB1, NABP1, NALF2, NAV2, NAV3, NBEA, NDP, NDST4, NDUFA7, NDUFB9, NECTIN3, NELL2, NEO1, NETO2, NEUROD1, NEUROD2, NEUROD4, NEUROD6, NFASC, NFIA, NFIB, NGFR, NHLH1, NHLH2, NHSL2, NIN, NIPAL1, NKAIN1, NKAIN2, NKAIN3, NKPD1, NLRC5, NOL4L, NPIPA2, NPR2, NPTX1, NPTX2, NRCAM, NREP, NRG1, NRG3, NRIP1, NRN1, NRN1L, NTF3, NTRK1, NTSR1, NUAK1, NUDT1, NUDT4, NUP93, NUPR2, NXPH4, NYAP2, NYNRIN, OBSCN, ONECUT2, OOEP, OR2L2, OR2L5, ORAI1, ORAI2, OTOGL, OTUD7A, OXR1, P2RY1, PABPN1L, PAK1, PAK5, PAM, PARD6A, PARM1, PAX6, PBX3, PCBP3, PCCA, PCDH7, PCDHA1, PCDHA10, PCDHA11, PCDHA4, PCDHA6, PCDHA9, PCDHAC1, PCDHB11, PCDHB16, PCDHB3, PCDHB9, PCDHGA1, PCDHGA12, PCSK2, PCSK5, PCSK9, PDE1A, PDE1C, PDE9A, PDK2, PDLIM1, PDLIM3, PDZD7, PECR, PELI2, PEPD, PEX16, PGAM2, PGBD5, PGM3, PHF20L1, PHIP, PIAS4, PIK3R3, PIP4P2, PIP5KL1, PIWIL4, PLAAT5, PLCB4, PLEKHA6, PLEKHG1, PLK3, PLN, PLP2, PLPP4, PLPPR1, PLXNB2, PLXNC1, PLXND1, PNPLA1, PNPLA2, PODN, POLB, POLE4, POLR2G, POLR2I, POLR2J, POU2AF1, POU4F2, PPFIA2, PPFIA4, PPM1E, PPM1H, PPM1K, PPP1R17, PPP1R1C, PPP2R2C, PPP3CA, PRCD, PRDM10, PRDM8, PREB, PRICKLE1, PRICKLE2, PRKAG2, PRKCA, PRKCB, PRKD1, PRKG2, PRL, PRPH, PRR16, PRSS51, PRSS53, PRSS55, PRUNE2, PSMD5, PTCHD1, PTGER2, PTK2, PTPRD, PTPRJ, PTPRN2, PTPRO, PXYLP1, PYGO1, QPCT, QRFPR, QSOX2, RAB13, RAB40B, RAB6A, RAP1GAP2, RASEF, RASGEF1C, RASGRF1, RASSF4, RASSF7, RAX, RBFOX3, RBP2, RCOR2, REC8, RELL1, RELN, REM2, REPS2, RERG, RFX7, RGS11, RGS6, RGS9, RHBDL1, RIMS1, RIMS2, RIN2, RNF130, RNF181, ROBO1, ROBO2, ROR1, ROR2, RORB, RPEL1, RPL19, RPL23A, RPL24, RPL26, RPL29, RPL30, RPL34, RPL7, RPP25L, RPS10, RPS11, RPS20, RPS21, RPS23, RPS26, RPS27, RPS6, RPS6KL1, RPS7, RPS9, RRAD, RUNDC3B, RUNX1T1, RYR3, S100A13, SALL4, SATB2, SBSPON, SCARB2, SCHIP1, SCN1B, SCP2, SCRT2, SDSL, SEMA4C, SEMA6A, SENP7, SEPTIN4, SERAC1, SERF1B, SERINC2, SERPIND1, SESN1, SETD7, SEZ6L, SFRP1, SFRP4, SGCZ, SGMS2, SGTB, SH3BGRL2, SH3GL2, SH3RF2, SHANK1, SHF, SHISA8, SHPRH, SHROOM3, SINHCAF, SIPA1L2, SIRT4, SIRT7, SKIDA1, SLC16A8, SLC16A9, SLC17A7, SLC18A2, SLC22A10, SLC22A15, SLC24A2, SLC25A13, SLC26A3, SLC26A7, SLC27A2, SLC27A6, SLC28A2, SLC29A4, SLC2A14, SLC31A2, SLC35F3, SLC39A11, SLC4A8, SLC5A7, SLC5A8, SLC6A2, SLC6A6, SLC7A14, SLC8A1, SLC8A2, SLC9D1, SLCO2A1, SLCO4A1, SLF1, SLITRK2, SMN1, SMN2, SMPDL3A, SNAP25, SNAP91, SNAPC3, SNCA, SNCB, SNTG2, SNURF, SOAT2, SOCS2, SOCS7, SOSTDC1, SP5, SPATC1, SPHKAP, SPIRE2, SPMAP2L, SPMIP1, SPMIP4, SPNS2, SPON2, SPRED2, SPRED3, SPRY3, SPTBN2, SRCIN1, SRL, SRPX, SRRM3, SRRM5, SSBP3, SSH3, SSTR2, ST18, ST3GAL5, ST8SIA3, ST8SIA5, STAC3, STAMBPL1, STAP1, STEAP4, STK11IP, STK17A, STK39, STKLD1, STUM, STX6, STXBP1, STXBP5L, SULT4A1, SUN1, SV2B, SVEP1, SYN2, SYNDIG1, SYNGR1, SYNJ1, SYNJ2, SYNPO2, SYP, SYT1, SYT15, SYT3, SYT9, SYTL5, TAFA5, TALDO1, TARS3, TBC1D9, TBL1X, TCF15, TCF4, TCP10L, TDG, TDRKH, TDRP, TEKTIP1, TENM2, TEX101, TEX12, TGFB3, THAP11, THSD7B, THSD8, TIAM1, TIMM8B, TINF2, TIPE3, TLCD4, TLE2, TLL1, TLX3, TMC3, TMED3, TMEFF2, TMEM130, TMEM132B, TMEM132C, TMEM132E, TMEM169, TMEM178A, TMEM200C, TMEM235, TMEM255B, TMEM38B, TMEM61, TMEM63C, TMEM71, TMPRSS15, TMPRSS6, TNFAIP3, TONSL, TOP6BL, TP73, TPH2, TPM1, TPO, TRH, TRHDE, TRIM11, TRIM3, TRIM36, TRIM62, TRIM67, TRIM71, TRIM9, TRMT9B, TSHZ2, TSPAN15, TSPAN18, TSPAN4, TSPAN7, TSPAN9, TSPEAR, TTBK1, TTC36, TTC7B, TTC9B, TUBA1C, TWIST2, TWNK, TXN2, UAP1, UBA52, UBE2O, UBE2QL1, UNC13C, UNC5A, UNC5C, UNCX, USH2A, USP24, USP3, USP43, USP46, USP6, UTP3, VAV2, VGF, VIPR1, VSIG10L, VSTM2L, VWA5B2, VWC2, WAS, WDFY3, WDR11, WFIKKN1, WHRN, XIRP2, XK, XKR4, XKR7, YIF1A, YJEFN3, ZBED11, ZBED6, ZBTB18, ZBTB46, ZDHHC2, ZFTRAF1, ZIC1, ZIC2, ZIC4, ZIC5, ZKSCAN4, ZMIZ1, ZNF174, ZNF304, ZNF385B, ZNF416, ZNF488, ZNF490, ZNF521, ZNF536, ZNF596, ZNF600, ZNF608, ZNF629, ZNF66, ZNF672, ZNF687, ZNF71, ZNF737, ZNF766, ZNF786, ZNF804A, ZNF804B, ZNF827, ZNHIT2, ZNRF2, ZPBP, ZSCAN20, ZSWIM1, ZSWIM3, ZSWIM5, ZYG11A

Column: mmc1.xlsx-Table_S7-Unnamed_90
Genes (1075): A4GALT, AADACL3, ABCA8, ABCB4, ABLIM3, ABRAXAS1, ABTB3, ACAA2, ACKR3, ACMSD, ACP4, ACRV1, ACSM4, ACTMAP, ADAM18, ADAM21, ADAM22, ADAMTS1, ADAMTS14, ADAMTS18, ADAMTS6, ADAT2, ADGRG5, ADGRV1, ADH4, ADPRHL1, AFAP1, AFF1, AFG2A, AFMID, AGBL2, AJUBA, AKR1C8, ALDH1A3, ALG8, ANGPTL3, ANKRD18B, ANKRD35, ANKRD53, ANKRD61, ANKRD65, ANLN, ANP32E, ANTXR2, APBA2, APOBEC2, APOL4, APOLD1, ARHGAP11A, ARHGAP11B, ARHGAP6, ARHGEF2, ARHGEF4, ARR3, ARRDC3, ARSG, ASB14, ASF1B, ASPDH, ASPM, ASPN, ATAD2, ATAD5, ATG10, ATOH1, ATP4A, ATP6V1C2, AURKA, AURKB, AXDND1, B3GALNT2, B4GALNT3, BAG2, BARD1, BARHL1, BARHL2, BATF3, BAZ1A, BCAT1, BCHE, BCL3, BDH1, BHMT, BIRC5, BLK, BLM, BMP5, BOC, BORA, BRCA1, BRCA2, BRIP1, BSND, BTBD18, BTC, BTG3, BTN2A2, BUB1, BUB1B, C11orf97, C14orf93, C17orf113, C17orf78, C19orf81, C1QTNF2, C20orf144, C21orf58, C21orf91, C5orf34, C9orf72, CAAP1, CALCB, CALN1, CARMIL1, CASP7, CBFA2T2, CBFA2T3, CCDC134, CCDC138, CCDC150, CCDC152, CCDC169, CCDC196, CCDC33, CCDC77, CCDC78, CCDC88C, CCER2, CCNA2, CCNB1IP1, CCNB2, CCND2, CCNE2, CCNJL, CCSER2, CD160, CD6, CDC25A, CDC25C, CDC45, CDCA2, CDCA3, CDCA4, CDCA5, CDCA7, CDCA8, CDH15, CDHR1, CDK1, CDK15, CDK6, CDKN3, CDT1, CECR2, CENPA, CENPE, CENPF, CENPH, CENPI, CENPK, CENPL, CENPM, CENPN, CENPP, CENPQ, CENPU, CEP112, CEP152, CEP55, CERKL, CES3, CFAP20DC, CFAP300, CFAP58, CFAP61, CHAF1A, CHD7, CHEK1, CHEK2, CHRNA5, CHRND, CHRNG, CHSY1, CHTF18, CIB1, CIDEB, CIT, CKAP2, CKAP2L, CKS2, CLDN10, CLDN18, CLDN4, CLEC18A, CLEC18B, CLEC5A, CLGN, CLMN, CLSPN, CLYBL, CMTM7, CNGA3, CNTN5, COA1, COL10A1, COL21A1, COL23A1, COL25A1, COL4A5, COL4A6, COL6A3, COLGALT2, CPAMD8, CPLX3, CPM, CPT2, CPXM1, CRACR2B, CRB1, CRISPLD2, CRPPA, CRYBG3, CRYZ, CSKMT, CSRP3, CUTC, CXCL17, CYB5R5, CYBRD1, CYP11A1, CYP26A1, CYP39A1, CYP7B1, CYYR1, DACH1, DAGLA, DAPL1, DBF4, DCAF4L1, DCDC1, DCUN1D2, DDB2, DDIAS, DDIT4L, DDX11, DEFB131B, DEPDC1, DEPDC1B, DEPDC7, DERA, DEUP1, DHRS4, DIAPH3, DIO1, DLG1, DLGAP5, DLL3, DMC1, DNAJB7, DNAJC24, DNAJC9, DOCK1, DOCK5, DOK1, DPF3, DPH1, DRAM2, DRD2, DSCC1, DSG2, DSN1, DTL, DTWD1, DUOX1, DYTN, E2F1, E2F2, E2F7, E2F8, EBF2, EBF3, EBPL, ECHDC2, ECM2, ECT2, EDA, EDA2R, EEF1AKMT3, EFCAB3, EFNA5, EFS, EIF2B3, EIF2D, ELK3, ELN, ELP4, EMILIN1, EMILIN3, EMP3, EN1, ENTPD5, EPB41L4A, EPHB4, EPHX2, EPOP, ERBB4, ERCC6L, ERI2, ESCO2, ESPL1, ESR2, ETHE1, ETV6, EVC, EVC2, EXO1, EXPH5, EYS, EZH2, F13A1, FABP6, FAM111B, FAM117A, FAM13A, FAM163A, FAM53A, FAM86B1, FANCA, FANCB, FANCD2, FANCD2OS, FANCI, FANCL, FANCM, FAP, FARS2, FAXDC2, FBLN1, FBXL7, FBXO5, FBXW10, FGF10, FGF8, FGFR4, FHL5, FILIP1L, FKBP10, FKBP5, FKBP7, FLG, FLG2, FLNB, FLRT2, FLRT3, FOSB, FOXM1, FOXN4, FOXO3B, FREM1, FRK, FRMD6, FRMPD3, FSTL4, FXYD2, FYCO1, FZD2, FZD7, G0S2, GAB1, GABRD, GABRR2, GALM, GALNT12, GALNT15, GALP, GAS1, GATA1, GATC, GCAT, GCM2, GEMIN6, GFRAL, GHDC, GINS1, GINS2, GINS4, GJA9, GJB7, GKAP1, GLCE, GLI1, GLI2, GLI3, GLIPR1L1, GLIPR2, GLRX, GLYAT, GLYATL1, GLYATL2, GLYCTK, GMPS, GNG13, GON7, GPA33, GPBAR1, GPC6, GPR143, GPR171, GPR18, GPR63, GPR87, GREB1, GREM2, GRID2IP, GRIK2, GRIN2A, GRIN2C, GRM4, GRXCR2, GSE1, GSTM5, GTSE1, GXYLT2, GYS2, H1-2, H1-3, H1-4, H1-5, H2AC11, H2AC12, H2AC13, H2AC15, H2AC20, H2AC21, H2AC4, H2AC7, H2BC12, H2BC14, H2BC15, H2BC26, H2BC3, H2BC9, H3C1, H3C10, H3C12, H3C13, H3C2, H3C3, H3C4, H3C6, H3C7, H3C8, H4C11, H4C13, H4C2, H4C4, H4C5, H4C9, HAP1, HAUS8, HDC, HELLS, HES6, HESX1, HFE, HHAT, HHIP, HIBADH, HIRIP3, HIVEP3, HJURP, HK2, HLF, HMCN2, HMGA2, HMGB2, HMGN5, HMMR, HORMAD2, HRCT1, HRK, HS3ST3A1, HS3ST3B1, HS3ST5, HSCB, HSD11B2, HSD17B6, HYCC1, IDUA, IER5, IFI6, IFIT1, IFIT1B, IFT25, IGDCC4, IGF2BP1, IGF2BP3, IGFBP5, IGFBPL1, IHO1, IL17RC, IL17RE, INSM1, INSM2, INSYN2A, INVS, IP6K3, IQCM, IQGAP3, IRX6, ITGA7, ITGB3BP, ITGBL1, ITPR3, ITPRID1, JMJD7, KCND3, KCNG2, KCNJ12, KCNK12, KCNK6, KCNK9, KCNV2, KCTD18, KDM8, KIAA1217, KIAA1614, KIF11, KIF14, KIF15, KIF18A, KIF18B, KIF19, KIF20A, KIF20B, KIF23, KIF24, KIF2C, KIF4A, KIF7, KLK2, KLK4, KNL1, KNTC1, LAMA1, LCTL, LDB3, LEAP2, LEKR1, LGALS3BP, LHX4, LIN9, LIPH, LIPI, LNX2, LONRF3, LOXL1, LPIN3, LRFN2, LRIG3, LRP5, LRR1, LRRC19, LRRK1, LSMEM2, LTB4R, LTC4S, LURAP1L, LYPD6, MAB21L1, MAD2L1, MAML3, MAN1C1, MAP3K20, MAP3K5, MASTL, MAT2B, MATN4, MB21D2, MBNL1, MBNL3, MCEE, MCM10, MCM2, MCM3, MCM5, MCM6, MCM7, MCM8, MCOLN2, MCOLN3, MCUB, MED18, MEIS1, MELK, MESP2, MET, METAP1D, METTL1, METTL27, MFAP4, MFNG, MGAM, MGME1, MGP, MINDY4, MIPOL1, MIS18BP1, MKRN2OS, MLPH, MMS22L, MND1, MNS1, MRAP2, MREG, MRLN, MT1X, MTAP, MTNR1B, MUC19, MUC6, MXD3, MXRA8, MYBL1, MYBL2, MYCN, MYL7, MYO16, MYO7A, MYRIP, NAA11, NAB1, NALF2, NAPEPLD, NAV2, NCAPD2, NCAPG, NCAPG2, NCAPH, NDC80, NDP, NDST3, NDST4, NDUFAF6, NEIL3, NEMP1, NEO1, NET1, NEU4, NEUROD4, NFATC1, NFATC4, NFE2L3, NFIA, NFIB, NFKB2, NFKBIB, NGFR, NHLH2, NKAIN3, NLRC5, NMU, NPIPA7, NPS, NPTX1, NR1I3, NR4A2, NRIP2, NRN1, NSRP1, NT5DC1, NT5DC4, NTN1, NUDT4, NUF2, NUP155, NUP43, NUP62CL, NUSAP1, NXPH3, OGFOD2, OGN, OIP5, OMD, OPN3, OR2AT4, ORC6, OSBPL3, OVOL2, P2RY1, P4HA3, PABPC1L, PABPC4L, PAICS, PAIP2B, PALB2, PAM, PARP4, PARPBP, PAX6, PBK, PBX4, PCBP3, PCDHA3, PCLAF, PCSK9, PDCL2, PDE1A, PDE1C, PDE3B, PDGFC, PDGFD, PDLIM1, PDLIM3, PDZRN3, PELI2, PEX12, PGF, PHF19, PHOSPHO2, PID1, PIEZO2, PIF1, PIMREG, PKMYT1, PKN3, PLAC8, PLAUR, PLBD2, PLCB3, PLCH1, PLCH2, PLCZ1, PLP2, PLPPR1, PLXNB2, PLXND1, PMAIP1, PMF1, PNP, PNPLA2, PODN, POLA1, POLD1, POLE2, POLM, POLQ, POU4F2, PPARGC1B, PPCDC, PPP1R17, PPP1R3A, PPP2R2C, PRC1, PRH2, PRIM2, PRKAG2, PRKCA, PRKD1, PRLR, PRMT2IP, PRPS2, PRR11, PRR15L, PRR35, PRTFDC1, PSRC1, PTER, PTGR1, PTGR2, PTK6, QRFPR, RAB26, RAB42, RAB44, RACGAP1, RAD51AP1, RAD51B, RAD54B, RADX, RAI14, RAP1GAP2, RARB, RASD1, RASD2, RASGEF1C, RBFOX3, RCAN3, RCC1, RCC2, RCL1, RDH5, RDM1, RDX, RELN, RERGL, REXO5, RFC3, RFC4, RFESD, RGR, RGS9, RHOBTB3, RIN2, RIOX2, RNASEH2A, RND3, RNF220, RNF32, RNF43, ROBO2, ROR1, ROR2, RPA1, RRM2, RUMY2, RYR3, S100A1, SAPCD2, SASS6, SCML2, SCNN1B, SDC2, SEC24D, SEMA7A, SEPTIN10, SEZ6L, SFRP1, SFRP4, SFXN2, SGK2, SGO1, SH3RF2, SHCBP1, SHCBP1L, SHF, SHROOM2, SIGLEC15, SINHCAF, SIPA1L2, SIX1, SIX5, SKA1, SKA3, SKIDA1, SLC10A1, SLC10A3, SLC12A9, SLC16A1, SLC16A10, SLC16A4, SLC16A6, SLC16A9, SLC19A1, SLC19A2, SLC1A5, SLC22A6, SLC24A5, SLC26A1, SLC2A14, SLC31A2, SLC39A11, SLC44A3, SLC47A1, SLC6A2, SLC7A3, SLC8B1, SLFN11, SLIT2, SLK, SMAD7, SMC1B, SMC4, SMCO4, SMIM10, SMO, SMOC2, SNRPA, SNX5, SOHLH2, SOSTDC1, SOWAHB, SOWAHC, SP1, SPAG4, SPAG5, SPATA1, SPATA9, SPATC1, SPATS1, SPC24, SPC25, SPDYE16, SPHK1, SPMAP2L, SPMIP4, SPNS2, SPNS3, SPSB4, SRGAP1, SRL, SSTR2, ST18, ST8SIA5, STAC3, STAG2, STAP2, STARD13, STARD9, STEAP3, STIL, STK26, STKLD1, STN1, STUM, STX3, STXBP4, SUGCT, SULT1C4, SULT2B1, SUN2, SYCP2L, SYNPO2, SYTL4, TACC3, TAFA5, TAMALIN, TBX19, TCEA3, TCERG1L, TCF3, TEF, TEKT3, TEKT5, TERT, TEX14, TEX15, TEX9, TFAP4, TFDP2, TGFB3, TGIF2, THAP10, THNSL2, THOC6, THSD7B, TICRR, TIGD5, TIMELESS, TIPE3, TIRAP, TJP3, TLCD4, TLE6, TLX3, TMA16, TMED1, TMEM106A, TMEM143, TMEM164, TMEM182, TMEM187, TMEM209, TMEM220, TMEM235, TMEM243, TMEM98, TMPO, TMPRSS11D, TMPRSS15, TMPRSS6, TNFAIP3, TNFRSF13C, TNFSF4, TOP2A, TP53I13, TP53INP1, TP73, TPCN1, TPH2, TPX2, TRADD, TRAIP, TRAK1, TRHDE, TRIM59, TRIP13, TRMO, TST, TTC22, TTC36, TTF2, TTK, TTPA, TULP3, TWIST2, TYMS, U2AF1, UBE2C, UBE2T, UCN3, UFL1, UGT8, UHRF1, UNC13C, UNC5C, UNCX, UQCRHL, USP13, USP43, USP45, VAX2, VIPR1, VSIG10, VSTM4, VWA5B1, WDHD1, WDR35, WDR62, WDR72, WDR74, WDR76, WDR89, WEE1, WEE2, WRN, XIRP2, XKR5, XRCC2, XRCC3, ZAN, ZBED6, ZBED8, ZBTB18, ZBTB24, ZBTB7B, ZC3H12C, ZEB1, ZGRF1, ZIC1, ZIC2, ZIC4, ZIC5, ZNF100, ZNF101, ZNF114, ZNF20, ZNF217, ZNF367, ZNF385C, ZNF41, ZNF485, ZNF492, ZNF536, ZNF600, ZNF619, ZNF620, ZNF66, ZNF704, ZNF724, ZNF726, ZNF730, ZNF732, ZNF738, ZNF816, ZNF837, ZNF850, ZNF878, ZNF90, ZNRF3, ZP3, ZRANB3, ZSCAN10, ZWINT, ZYG11A
